Source: Rummagene, which extracts columns of genes from supplementary tables. Genes are given as human symbols even where the study used another organism, and not in the table's order.

Genes (31): ADRB1, CHRM2, ADRB2, CA4, CASP3, CCR3, CHRNA3, MDM2, SRC, ACE, MMP2, PTGS1, CXCR3, REN, CHRM3, GSK3B, CCR1, MMP13, PON1, NR3C1, TNF, VDR, PTGS2, NOS3, CHRM1, DRD2, DPP4, SLC6A4, BCL2, BAX, JUN
Column: copd-19-799.nxml-Table_2-Targets

Paper: PMC10962663
